Paper: PMC11317610 (part 1 of 3)
Gene lists read by software from the paper's tables and supplementary files (Rummagene). Names were converted to human gene symbols, whatever the organism studied; row order is not kept.

Column: pnas.2404146121.sd01.xlsx-Sheet1-gene
Genes (1956): SLC29A2, WNT4, ALPL, HECW2, ZNF669, SGK1, LRRC17, IL3RA, GCNT1, ACO1, CERCAM, CAMK2D, HRH1, BCL2A1, PPT2, EREG, SH3PXD2B, TRANK1, ORC6, CXCL16, DKK3, ARC, ENDOD1, ARHGAP42, PTX3, SOCS3, ZNF667, GJB2, SULF1, ANLN, BMP2, PRL, PPIC, SERPINE3, MYL12A, SLCO4A1, PAPSS2, EGR2, MIDEAS, TNFAIP1, STRA6, FZD1, LMO7, ZFP36, FCGBP, TNF, PVR, YIF1B, PPM1D, ETV4, TXLNB, GLIPR2, RCAN1, PNPLA6, DLL1, CST2, IL4R, BRINP1, NUMB, MTHFD2, PSMC3IP, CPT1C, C1QTNF6, ADCY1, SLC7A4, IL12A, SATB2, SEMA5A, ZNF853, ARL4A, ALCAM, RRM2, GLCE, ZNF521, PRRT3, OSBPL3, HOXA11, LGR6, EML6, ADRA1D, WTIP, NFIB, TMEM255B, RNF24, TYMP, EPHA4, CSKMT, LAMA1, PMP22, NTF3, DAAM2, ABCA5, ECM2, WLS, ZDHHC23, ADAMTS3, CPE, CAVIN1, KIFC1, CSGALNACT2, IGFBP1, RPS6KA5, ANKRD22, SLC39A14, RPS6KA2, CHRM3, THY1, LDB3, BEND6, NRXN3, TNFRSF12A, GPX1, SEMA7A, RYR1, ARL1, LONRF2, FRRS1, TAGLN, C1QTNF1, ICAM5, COPZ2, SPTBN4, PUS7L, ERN1, TIMP3, POLQ, RADIL, ARL4C, TNFSF10, ILK, NFKBID, ERBB3, PLD1, SYTL2, LCTL, FTH1, ZFP69B, CHML, LOC102723996, FER1L6, SLC7A1, NTNG1, MAPRE1, TNFAIP2, BCL2L11, ZNF514, PIP4K2A, PHGDH, TRNP1, KLF10, SPRED1, NFKB2, PDK4, LZTS3, ADM2, SCARF2, SCARF1, H2AC6, ABL2, MN1, CBS, DEPTOR, LACC1, RBM15, MBOAT2, CLGN, BRINP2, ABLIM3, PSAT1, MEAK7, SGCE, ERCC6L, NMNAT2, XPOT, TREM2, NXN, DBNDD1, GARS1, TBC1D17, WWC2, PALM, SHC3, NKD2, TUBA1C, ATP2B4, PLXNB2, ERO1B, CXCL12, MAP7D3, TUBB2A, RUBCNL, RHBDF1, SYPL2, OSTF1, LPXN, PDP2, TDO2, MAGOHB, SH3KBP1, TMEM106C, BTG2, IL24, COL11A1, VEGFC, CAMK1G, TP53INP1, PKNOX2, MINAR1, PLCB1, SERPINI1, MAP4, ATP10A, HS3ST3A1, PECAM1, CTSL, RAD54B, H2BC11, RPL22L1, SERF1B, RNF113A, CD248, COL5A3, PTN, JPT1, DPYSL3, TPM4, TMPO, CYP1B1, HS3ST3B1, KRT19, SLC17A7, TCN2, ARHGEF17, VGLL3, LONRF3, PAWR, CENPI, PPP1R14C, COL1A2, PDLIM5, PRPS1, BMP6, APBB2, UACA, CALHM5, SOX5, IGDCC4, DTL, PLK2, GLP2R, HOXB2, RASGEF1C, GALNT16, TMSB4X, ADAMTS2, THBD, PMAIP1, HES4, SPHK1, EFEMP1, RAD54L, ATP2A3, SQSTM1, CERS4, LYNX1, PEA15, ETNK2, RASSF8, ABCA8, ADAMTSL1, PCDHGB6, CENPH, FLNA, NLN, MYO1F, CALD1, TAFA5, SLC1A5, C11orf96, ABCA12, ZNF385D, AKR1C2, BEGAIN, ALDH1B1, TRPS1, GLIPR1, CTIF, CAP2, MICAL2, POLE2, MEDAG, ADGRL2, TCF7L1, STX7, IER3, EGR3, NAALADL2, IL19, SLC6A15, TNFRSF10C, CDK15, SOX17, CCN2, SUCLG2, HSPA1B, RAB3IP, PNPLA4, OSBP2, VLDLR, PDE3A, HSD17B7, SH2D5, RGS2, FHL3, AGFG2, MAML3, AARS1, DES, PODNL1, LAYN, NME4, HHAT, DAPK3, GPER1, LFNG, GPD2, SERTAD1, CILP, SMOC1, CFL2, LIMK2, TRPA1, TBCE, ULBP1, TSC22D3, HDAC4, METRN, SLC29A1, BMERB1, ROS1, MYORG, RAC3, KLRK1, EHD3, PTP4A1, E2F8, ZNF589, NFAT5, NR4A2, MGP, EHD1, HOXA5, BUB1, FAM43B, SLC6A6, TIPARP, SRSF1, N4BP2L1, SEC61G, ZNF385A, TNFAIP3, BAG2, ICAM1, PLIN4, L3HYPDH, CCN1, PFKP, TH, NDRG1, OSM, ADAMTS17, ITGB8, STX1A, DIO2, C1QTNF3, FAS, RALGPS2, PCSK5, GLT8D2, DOCK9, HRH2, GOLGA7B, GAS6, CYFIP2, CMKLR1, LPP, ANXA1, BAHCC1, EIF5, G6PD, ACKR3, RRAD, ORAI3, FGF5, PID1, RNF112, PRELID3A, BMF, PGD, CCN5, SDC4, DGAT2, TIGAR, TIPE3, AMOTL2, RILP, CDC42EP1, SHH, IGF2R, KLF9, POLR1G, HSPB8, GBP1, FLNB, TOR4A, SORBS3, PARM1, SERPINE2, KRT17, VCL, TYMS, TFPI2, GDAP2, CDC42EP4, ALDH3A1, SEPTIN4, TCF19, SLC2A5, SPOUT1, MED13L, STOX2, MILR1, NEU4, TSPAN13, SAMD9L, PALLD, NPPC, PRG4, HECA, ISG20, CDKN2A, TINAGL1, CNN1, EPB41L4B, SYTL3, ZWINT, CHST7, BRCA1, ZCCHC2, MET, SEMA6A, FRMD5, METRNL, PLN, HBA1, HEY1, ABCA4, HOMER2, CIMAP1B, CRLF2, FJX1, KLHL15, TPPP, ZFHX3, EYA2, MRPS6, TUBB2B, LOC102723475, SNED1, COL24A1, COG5, FHL2, CFAP58, ADAMTS9, CD151, PDLIM7, JUND, TLCD3A, SLK, MMP1, ETNK1, LDLR, PTGS2, CHPF, IKZF4, HMGA1, ARPC2, MATN2, ZCCHC12, ISM1, KDM7A, BMP4, GAS7, SELENOP, TES, CFB, TMPRSS9, PCSK1, SPP1, FYN, POU2F2, DMRTA1, ST6GAL1, DUSP10, AKIP1, WWC3, CENPE, XIRP1, C1orf21, GLIS2, LYPD6B, PFN1, ENC1, DEPDC1, XPC, MYBPH, TLR2, SASH1, KIF15, EPGN, DLX3, SPMIP1, MAFB, CFH, HSPH1, PITPNC1, E2F2, ST6GAL2, DBNL, GPNMB, UBE2E2, AS3MT, RHOBTB1, C3, P3H2, MCM10, TUBA1B, CD274, HEG1, STX12, IL21R, SAMD4A, AKAP19, FGF10, EPHB2, GALNT10, NALF1, C14orf132, ARHGAP19, JAK3, SPAG5, SLC5A3, GAB1, CRLF1, TM7SF2, MXRA8, ENAH, MYADM, LEF1, CTSB, FAM229B, RASSF1, GAN, RTN4, ATP1B1, LOC102724560, FUBP1, PODN, MAN1C1, OLFM2, GADD45G, SH3BP1, SNTA1, DCBLD2, DRAXIN, ACER2, PIK3R3, COL8A1, FADS1, KCNAB1, PPP2R2B, DLX1, LPAR5, ZNF347, SCARB1, ADM, TPST2, SUV39H2, FAM43A, H2BC12, YPEL1, CHST1, TAF3, KY, FSTL3, ALDH9A1, TMEM86A, SH2B3, NLRP10, SGMS2, KIF11, PPP1R3C, BUB1B, CUEDC1, VSTM2L, EPHA3, PCYT1A, DISC1, CGREF1, MTSS1, CCDC102B, DIRAS1, CTNNAL1, BMP8B, OLFML2A, CRISPLD1, EEIG1, SORCS2, ADORA1, FRAT1, NDC80, NET1, PDGFRL, ZFP36L2, LRRC15, FGF11, CD55, NAMPT, ERFE, PRXL2A, WDFY1, C15orf62, BOC, G0S2, AHR, DOP1B, DCBLD1, NR4A3, ARHGAP6, TCTA, NEK7, JDP2, ABTB3, CHRNE, SLC8A1, LIF, FBN1, OLFML3, GCH1, GLIS1, CENPP, EIF4EBP1, GPAT3, FADS2, TMT1B, SMCO4, NXPE2, NCAPH, CXCL5, BEX1, SEMA3C, CMTM3, SDC2, MAOB, ME3, NCAPG, BID, S1PR1, AQP9, ADSS2, FAM110B, TNFRSF10A, SYNM, KRTAP1-1, PCLAF, CYS1, MCTP2, RPS6KA4, H2BC8, PPP2CB, CASS4, FZD4, AKAP5, SHTN1, KRTAP1-5, RORB, BAALC, FRMD7, NCAM2, MICALL1, LEFTY2, INSIG1, MKLN1, CPEB4, UNC5B, CSGALNACT1, SNX24, ZMYND8, SLIT3, SFRP4, CKAP2L, E2F1, HACD1, GOPC, RECK, PSORS1C1, CREB5, DUSP14, SIPA1L2, LMNB2, ARSG, SAT2, TUBB6, FOXQ1, RILPL2, SYNGR1, SLC40A1, ERICH3, A4GALT, CD59, MAP3K5, KLHL4, PLEKHG4, CEP55, RASL11B, ABTB2, KCNK3, STRIP2, SAMD4B, SLC4A7, CTSS, RCN1, PPARGC1A, NFASC, MRAP2, MEST, PSMD14, ERG, CCL3, ABAT, LOXL4, EGR4, GTSE1, NPTX2, GNB4, TMT1A, IL33, ZNF219, KIF2C, SPC25, NOTCH1, CCNB1, KLF4, CDKN2B, DAGLA, DAPK2, RRM2B, YPEL4, CDO1, SLC38A12, LRRC4, KCNN4, FAM124A, BCL2, KCNJ12, WNT5A, FAM117B, NACAD, LIPG, NTN1, TSPAN4, FLNC, COL13A1, DGKH, SRM, VCAM1, NDRG4, CDON, LACTB, PTPRF, SLC12A6, MYLK, ALPK2, SMYD3, CRABP2, ZNF93, HEYL, IGSF1, COQ8A, MARCKS, F3, NOTCH2NLA, HOXD1, LXN, AKR1C3, KCTD10, LAMB3, TGIF1, UTRN, PCOLCE2, RASAL2, SP3, HK2, MBNL1, PDGFC, BNC1, VGF, MKI67, SPOCK2, RDH5, CDC6, IGFBP3, H6PD, CD44, CSPG4, SLC31A2, NR1H3, FLRT2, PPP1R12A, RAB3D, GRIA1, RIMS1, WASL, ANXA2, CTPS1, HAS2, DIPK1A, TBXA2R, NUBPL, LOXL2, ARMC9, ZBTB46, SPRY2, IRF2BPL, MMP24, CD82, ZC3H12A, LCN1, CYP24A1, LRP8, CXCL1, AXIN2, MELTF, ADAP2, LPAR6, PLA2G4C, CX3CL1, DNAJB4, H1-2, S100A10, B4GALT2, LIMCH1, CASP4, ZBTB47, TSPAN2, NFKBIA, ST3GAL5, SSPN, MARCHF4, CTF1, IL1RN, TMX4, SERPINH1, NXPH3, PRC1, PAM, SPAG4, EXO1, MTERF4, BCAT1, SYT17, CHAC1, SAPCD2, KRTAP3-2, MEGF6, ATAD3A, ZNF185, ZNF425, TARS1, CALM2, PTGES, GADD45B, ST3GAL6, LRRC3, TMEM158, GLS, ANKRD13A, EMID1, HOXC13, AHRR, UBE2E3, COMMD2, PDE5A, ESCO2, DHRS13, FHOD3, SERPINB9, TANC1, RHOH, RFFL, KIF14, SLC12A7, KDELR3, ZDHHC14, GRB14, RAB23, VASP, DZIP1, STAC, PAX6, ADAM22, LRRC25, FAM111B, CEP78, GEM, IRAG1, CHSY1, RHOA, CCL2, SLC7A11, PROSER2, SNAI1, RGS19, GXYLT2, ERMN, CCL7, STK32B, UCN2, DNAJB9, BMP8A, PHKG1, IL11, EMB, LOXL1, VEGFA, TMEM132A, MARS1, RARS1, TENM2, RASD1, LBH, DUSP5, PPL, TMEM38B, STEAP1B, HSPA2, SACS, EGFR, DSG2, HSPA1A, HSD11B1, S100A13, PLIN1, F2RL2, EME1, C1QTNF5, DYSF, TRAIP, IDO1, AMOT, SEMA4B, ARHGAP1, RASD2, MCM5, KCTD20, ABCA3, C2CD2, ACTR3, DERL3, HELLS, SYT7, MSX2, IGF2, SIK2, TTN, IMPA2, IL11RA, RAB38, LMO2, SPON1, GLDC, C5AR1, CPEB1, PIM2, C3orf80, LY6K, FOS, SLC1A4, NPR3, CYP2S1, SORT1, KCNF1, CDKN1C, SERPINB2, CACHD1, PGRMC1, MME, ABCB5, SLC29A3, PPM1E, TGFB1I1, CALU, SLC16A6, CORO1C, LATS2, CDK1, QPCTL, FLI1, FLG, TRIB2, SLC2A12, VWCE, CHST11, MYH9, PTGDR, SPARC, KMT2E, LEPR, WTAP, APOL3, EHD2, ADAMTS1, LRRC59, PRKD1, CLCA2, FSCN1, FERMT2, MMP8, ZMAT3, ZC3H12C, NUSAP1, SPDL1, INTU, HGF, PLEK, STARD5, TPM1, TMEM87A, MYOF, TFAP2A, WDR1, SLC6A4, UCP2, CORO1A, TMEM132B, TP63, MACC1, PRSS23, CCNA2, RAP1B, INO80C, ADAT2, NEXN, ALDH3A2, SERPIND1, B4GALT1, EVI2B, SCRN1, CCN3, KNTC1, IL33R, TSPAN7, ISYNA1, KIAA1549L, ANOS1, CHI3L1, ZNF688, GOLM1, CBX4, JUN, LDB2, ZNF367, RIPOR3, AOX1, COLGALT2, PGF, SOCS6, TMA16, FMN2, H3C14, MATN3, POSTN, SUSD6, CAV1, CDCA7, TLR4, KRT80, SSR3, PGM3, SPEG, B4GALNT3, CDC42EP3, XAF1, GGT5, KCTD16, DOCK7, CLDN10, CDH6, ANTXR1, SOX11, MSANTD3, FHL1, BIRC3, CDC20, TOP2A, GCNT2, TKT, TRIP13, APOE, LIMS2, IL16, CCIN, AMDHD1, AKR1B1, TUBB3, PCNA, CDHR3, ELF4, CCDC92, TNFRSF10B, PRSS35, PDGFRA, C12orf75, STXBP2, TXNIP, TUBB4B, MSC, FCMR, SOBP, HAS3, NHS, PIM3, NIPSNAP3A, ERI1, SIGLEC15, HOXA6, MAP3K8, PLA2R1, YOD1, CPA4, CHST6, COL1A1, FMO3, RBM3, POGLUT2, PLCE1, CYP1A1, NAP1L3, LMO4, AEBP1, BGLAP, WIPI1, PYGL, PRUNE2, RGS17, MAGEL2, ASF1B, PARPBP, ASIC1, HLA-DMA, GRAMD2B, FLRT3, PPA1, ARRDC4, PIGP, DLC1, KCNC4, AQP1, EXPH5, ARL10, ABCA13, DNAAF19, XYLT1, SNX9, RAB20, ITPR1, DDIT4, RAI14, FSTL1, SLC25A12, RCAN2, DKK1, ACTN4, DYRK1B, KIAA1217, SVIL, IL1A, PDE4B, SLC39A11, MYOM1, WNT11, NPTX1, ANGPT2, TGFA, RACGAP1, PKIB, FOXJ1, HSPG2, CIP2A, NHSL1, TSKU, TLN2, CCDC177, CENPF, AREG, MSRB3, KCNJ2, PRKAR1A, CD24, YWHAH, PPFIBP2, PHC2, DRD2, ACOX2, FOXF1, ZFHX2, SHISA2, COTL1, ZNF524, CCDC80, GDF5, RAB6B, BDNF, ELL3, LMOD1, AMPD3, MAP2K6, AQP3, SGO1, KMT5A, SLC25A43, TPCN1, NT5E, SHANK3, TCP11L2, GXYLT1, UCHL1, JUP, TICRR, VCAN, SH3TC1, GDF6, EDNRA, BAMBI, MMP13, MERTK, DDIAS, CDKN1A, KIF26B, CRYBG1, RPS6KA1, NID2, VGLL4, ZNF469, NRARP, MNAT1, GPR88, FAT4, GCHFR, ORC1, MYL6, LRP1B, CDK5RAP2, UBE2QL1, LYPD6, IFIT3, SNX18, PLS3, CCNE2, PLPP4, FRG2, HOXA10, THBS1, SBSN, MGLL, ARHGAP31, KNL1, IGFBPL1, ENO1, CAND2, GDF15, RELL1, G2E3, ABCA6, SIK3, SRGN, ATF5, FARSB, JAM2, NQO1, UBE2C, MT1X, RMND5A, C5AR2, GLCCI1, CYP26B1, C6orf132, DCLK1, CAP1, KPNB1, BIRC5, COL17A1, ITGA6, SHCBP1, ANKRD33B, FZD2, PEAR1, CRYGN, RHOC, ZNF296, GFAP, DUSP4, NTSR1, SLC43A2, NYAP1, DST, SOCS1, CNN3, SLC25A22, EIF5A2, ALDH4A1, PRR11, DYNC1I1, GNG11, ASNS, CRIM1, H2BC5, P4HA1, MSN, ESM1, PAQR5, MAP1B, ZMYND15, AP1S3, FGFR2, PAPPA2, PAK1, STN1, PDE3B, TRIM47, WBP2, COL21A1, RALA, INKA2, TANK, ZNF331, KLF6, ARF4, CLTCL1, MYBL2, MGAM, MYH15, TMEM47, TMEM51, HTRA3, KIF20B, TNFAIP6, CYTIP, SLC66A3, RAB32, MLKL, GRAP, PITPNM3, NREP, CHSY3, EMX2, FBXW7, ITGB1, PHF12, FAM20C, SLC38A1, IL18R1, ETS1, CXCR4, RGS16, IGFBP5, TMOD2, NFIL3, TCAF2, PDE4D, HPCAL1, NOTCH3, BRIP1, CAV2, LAMA3, MYL9, TMEM200B, EPHB6, PLK4, TIMM17A, AKR1C1, CNTNAP3C, CYP19A1, ARHGAP11A, PFKFB4, HSPB6, DNAJC6, PRKAR2B, ANKRD1, MLPH, CEP131, TP53I11, GAR1, LBP, FZD5, IL4I1, FIGNL1, CDCP1, TSC22D2, C1QTNF2, ADCY5, PSEN2, EEA1, SRSF7, VIM, NEFM, TSPAN9, PCLO, KIF20A, GNG4, COL7A1, GPR68, TEK, LHFPL6, KCP, METTL9, PSMD1, CDR2, CHN1, CHRNA9, ZFP36L1, GINS1, HMCN1, RND3, WNT5B, ZC3H6, HIC1, GAL, ZNF79, LRRTM2, PFN2, C2CD4B, TNFRSF10D, ZMIZ1, WWC1, RUNX1T1, GALNT18, MFAP2, PLIN2, DNAH14, NKX3-1, PRKAB2, RASL12, CDCA5, CNTNAP2, DCLK2, YARS1, SLAMF8, ADAMTS5, SHROOM3, GBP3, FAM20A, KYNU, ELFN1, BCL11B, NIBAN2, UHRF1, MEF2C, BATF2, THRB, APOD, NFKBIE, MYBL1, SKA1, PTPRS, INSR, AIM2, ALDH1L2, TK1, PKMYT1, MELK, SAV1, SLC7A7, SPATS2L, LSM11, LOXL3, ASPM, PPP1R13L, KLF5, DIO3, RND1, LIMA1, PREX1, TNS1, TNFRSF18, CDT1, SRF, HCFC1R1, EGLN3, PDGFD, SH2B2, IFI30, FAM107B, KRT34, STIL, NCOA7, EMP2, DDB2, PLPP1, IARS1, MYO1E, SESN1, DCSTAMP, SPATA18, HMOX1, FBXO2, ARPC5, SYNE3, EMP1, KCNK2, ADRA2C, RAD51AP1, ST6GALNAC4, SLC20A1, DACT1, PYCR1, NEK10, CENPV, ACTG1, PTPRE, CD14, ADGRB1, STXBP6, OAS3, TUBB, SYT12, FGF1, JCHAIN, ACTB, NINJ2, CPD, SGO2, GRB10, MXRA5, PLOD2, FBLN7, RIN3, RDH10, GALNT9, SPRY1, RAPH1, BABAM2, SERTAD4, XRCC2, DUSP1, CD276, TXNRD1, PSMA1, ATXN1, SRRD, NEK2, MMP9, CFLAR, ATRNL1, RBM47, TSC22D1, MFSD6, FUCA1, TUBA1A, ICOSLG, CADM4, CDCA7L, BCL3, NINJ1, HES1, RGS4, CNNM2, BMPR1B, DIAPH3, RASSF10, RRAS2, SLC38A4, LGMN, ANKEF1, NOM1, UPP1, FOXO1, CEP19, ITGA1, TSPAN11, HTR7, IL6R, PRSS12, IRX3, DMD, SLCO1C1, MUC5AC, ING1, UBE2D4, ADCY7, PBK, MX2, GINS4, MAP3K14, PDCD1LG2, PRIM2, LGR4, GNG2, CEBPB, SPRED2, MREG, KCNQ5, CROCC2, CSMD2, MLXIPL, TOX2, MLLT11, SLC22A23, FBXO32, DSP, MAF, KCTD11, CDH23, ARHGEF10, MDM2, CRISPLD2, PPP1R14B, STON2, PARD3B, SYNC, FOSB, IRX6, CCNYL1, ABCB9, CCNB2, DNER, RBKS, ACAN, CYGB, RELB, NEDD9, ACSS2, CITED4, CKAP4, IRF1, DLGAP5, GLI2, CEBPG, SEMA6B, CACNA1C, CLSPN, TNFSF9, CNN2, MRTFB, HTR2B, IKZF2, SKA2, CSRP1, MAP3K7CL, CORO7, IL17RE, EFNA1, LMNTD2, PELI1, HSPA6, ABCA1, IL34, KSR1, FIBIN, ENTPD1, CH25H, SPATA13, SEC23A, HAPLN1, NUF2, DDIT4L, LMCD1, MGAT5B, FOXD1, FBLN5, UNC5C, TAX1BP3, TRIM62, TWIST1, SNCAIP, SMYD2, PTGS1, HLA-DOA, CCKAR, COL5A2, PGPEP1, ZDHHC11B, PLA2G4A, FAM219A, TTLL7, KRT16, HOXA9, BDKRB1, CABLES1, INSRR, RPGRIP1L, SPRY4, GUK1, INPP5D, ECE1, STC1, ADAMTS12, SERPINE1, KLRC3, ROR1, FZD8, HSPA4L, NKD1, KCNE4, TRAF5, COL5A1, ITPRIP, PDE2A, KRT79, NUTF2, SAMHD1, TMCO4, MLLT3, RNF144B, SESN3, TENM4, SKA3, CCN4, ANK3, RENBP, CXCL6, AMPH, ENPP2, ADGRE2, CHST15, NMB, AURKB, CDC25A, ADAMTS14, SLC16A2, GPR162, AJUBA, CHD1L, SPSB1, TNFRSF1B, SSTR2, BDKRB2, INHBA, PTGIS, PPARG, DUSP8, IL10, POLH, FBLN1, JAZF1, SARDH, DLX2, IL17D, RANBP3L, FDXR, SCG2, TAF7L, LRRFIP1, STK38L, ST8SIA5, IQGAP3, DUSP2, CNTNAP3, CDCA8, PMEL, RAB3A, CD9, MT2A, OSBPL10, BSN, CMBL, C3AR1, AMIGO2, ACOT9, TRIM6, FXYD2, RALGDS, F2R, TIMP1, LIPK, SLC12A8, PTGER4, SERAC1, TPX2, IRS2, NOG, C2CD4A, MFAP5, CEBPA, DDIT3, ARRDC2, GALNT2, CITED1, ID1, JHY, SLC4A11, HJURP, KLF2, PTPRU, ATP6V0D2, ID2, LNX1, IDH2, GAS1, TNIP1, DENND2A, CHAF1B, PLA2G15, ASAP1, COL12A1, TMEM106A, CNIH3, POLA2, SMIM32, SLC43A3, NUDT17, TSPAN15, ACTR2, PDE10A, HAUS5, KIF23, EHBP1, ZYX, AHNAK, BHLHE40, GPR84, VHL, PFKFB3, C11orf24, MTURN, STC2, S1PR3, KCTD12, CGNL1, TBX2, IRAK2, TOB1, CXCL8, EIF4EBP3, KIRREL3, NDP, PDLIM3, DAB2, PPP3CA, IL17RC, ADAM12, ZNF227, SEC14L5, CHGB, TAC1, PLK1, NABP1, GPX3, MPG, HMMR, IL1B, PHLDB2, CCL8, VMO1, EHF, FRG2B, HBA2, CCDC69, BCAR3, CYTL1, ITGAV, PRICKLE1, GALNT15, OXTR, FLVCR2, LSAMP, PIM1, LMBR1, LMNB1, ZC3H12D, TSPAN18, ACSL4, EHD4, UBE2N, FAXDC2, TACC3, KIF18B, EXTL1, CDC14A, GINS2, NRROS, RGL1, DTX4, SLC39A8, SQOR, TRPM2, RAD51, SMOX, LDLRAD4, ADAM9, GUCY1A2, ITGA4, TEX9, TOP1MT, ARHGEF3, IKBKE, CEP128, GRK5, STOML1, NCAPD2, ERRFI1, COL26A1, CDC45, ARL2BP, STAMBPL1, ERMP1, FILIP1L, TTK, GALNT6, NDE1, SH3D19, DDAH1, TNFRSF11B, STAT4, LIG1, KRTAP2-3, THBS2, PPP2R2C, ANKH, NRG1, FOSL2, DLK1, ADAMTS16, MFSD2A, B4GALNT1, CREB3L1, ANXA6, CCL3L3, ERCC2, F2RL3, PDE1C, LOX, MARF1, PHLDA1, PTCHD4, CIT, MEGF10, CSF1R, RDH8, ARHGAP24, SELPLG, CMKLR2, HDAC7, FOXM1, S100A14, KLHL24

Column: pnas.2404146121.sd01.xlsx-Sheet1-symbol
Genes (1961): DIO3, ADAM12, SLC29A2, MAML3, CYGB, C11orf96, PHLDA1, DUSP10, SATB2, NUDT17, CENPV, LY6K, SPC25, CCDC102B, FER1L6, PRSS12, MSN, NEU4, ADAM9, GCHFR, TMEM106A, SORCS2, LZTS3, SP3, HSPA1B, EXPH5, APOE, SLC43A2, JHY, BUB1B, EGR2, LRRC59, HMCN1, PITPNM3, IL17RE, CCL7, CIP2A, BCAR3, HMMR, SRSF7, KIF15, TRPA1, ZNF385A, TMPRSS9, ABCB5, SEMA7A, TMEM47, PKIB, KNTC1, SPAG5, DUSP8, CKAP2L, ICOSLG, PDLIM3, CCL3L1, ZNF347, KCNN4, C6orf132, MT2A, GLCE, AEBP1, PHKG1, CTSB, SMOC1, C5AR2, SLC2A5, HOXC13, RND3, APBB2, THBS1, TNFRSF10A, HOXA6, ZNF469, CCNB2, ZNF296, TNFRSF1B, FOXF1, SAMD9L, METTL9, ZFP69B, ANKEF1, SCARB1, FRMD7, SLC20A1, STX12, MMP1, HOXA5, SDC4, LYPD6, RRM2, CAMK1G, E2F1, TCAF2, ABCA13, SEC14L5, TOP2A, TIMP3, CASS4, CPEB4, NEK2, CHST1, SYNE3, SERTAD4, LMCD1, TUBB6, SRRD, CNNM2, CSF1R, CEBPB, METRN, TMOD2, MAP3K7CL, LIG1, F2RL3, SBSN, CDC6, PPP2R2B, NFKBIA, NR1H3, CFLAR, TOB1, POSTN, WNT4, SDC2, IGFBP5, MDM2, WTIP, B4GALT1, HMOX1, RHOA, KMT2E, PEA15, VEGFA, RRAD, RIPOR3, ADAMTS14, NR4A3, GALNT6, PDE4B, ITGAV, SPATS2L, ASIC1, CITED1, MSANTD3, COL21A1, KCTD11, LRRC15, ALDH4A1, CERS4, TACC3, HECW2, SPHK1, WDR1, NUMB, PYGL, KRT34, SNCAIP, CDO1, MLLT11, LGMN, TAF3, NTF3, KLF4, ADAMTSL1, PPP1R3C, RASGEF1C, UCN2, SSTR2, GALNT2, RAB23, LACTB, PDE3A, TNFRSF10D, TNIP1, RFLNA, NFKBID, SOCS3, FHL3, PKNOX2, CEP78, FERMT2, IGFBP3, TKT, LXN, RANBP3L, HDAC7, OSBPL3, CORO1A, AP1S3, ERMP1, ZC3H12A, PLXNB2, TCF7L1, XPC, DES, SKA1, MILR1, ELF4, KMT5A, IGF2R, RRM2B, ALDH9A1, TARS1, LMNB2, CDCA8, TES, ADAMTS16, SIPA1L2, PLK1, CYP26B1, TMEM200B, MLKL, KCNK2, NCAPG, ALDH1B1, YIF1B, CCN3, RHOC, RCAN1, STXBP2, INSIG1, HBA2, LDLR, PDE3B, GLP2R, PNPLA6, FRG2B, SLIT3, NME4, SPSB1, ATP6V0D2, NHS, ARRDC4, ZNF521, ARL2BP, AMPH, ZMIZ1, SLC43A3, PFKP, ZNF667, SH3D19, NLRP10, ARC, GLI2, CERCAM, LAMA3, SLC29A1, CDC14A, ADRA1D, INKA2, SHTN1, CRABP2, FIBIN, TBC1D17, ZNF385D, CFB, DIO2, GPX1, HAPLN1, LOXL2, PDE4D, MYBL1, ARMC9, PPP2CB, ASAP1, DDB2, FBXO2, EDNRA, CNN2, SPARC, PYCR1, AKR1C2, DCSTAMP, VWCE, CRYBG1, ABCA4, HOMER2, DRD2, KCNAB1, IRX3, H2AC6, SLC31A2, MFSD2A, PREX1, LIMCH1, GUCY1A2, KIF20A, CHAC1, ABCA6, FZD1, JDP2, HSD17B7, MAP3K8, PLIN2, PTPRU, MX2, MCTP2, TNFAIP1, SAPCD2, INPP5D, SYTL3, EREG, SOX11, KLRK1, PLK2, RGS17, SKA2, FLG, KPNB1, LOX, LYNX1, FILIP1L, MSC, CACHD1, BRIP1, B4GALNT1, DDIT4L, C5AR1, UNC5B, CDK15, PTCHD4, C1QTNF2, SPOCK2, GLIS2, CD276, PCYT1A, DEPDC1, FAM43A, RAB3IP, RHOH, SSR3, ANKRD33B, SHC3, FARSB, LRRC17, PGD, TNFAIP6, LBH, XIRP1, GARS1, ID1, TP63, AMPD3, ADORA1, COL1A2, MLPH, NCAPH, HACD1, SH3TC1, ZNF589, DLL1, TNFRSF10C, ZNF514, MYOF, MED13L, RENBP, NKD2, TNFSF10, LOXL1, DAPK2, MEST, FYN, ADAMTS17, FGF11, DCLK2, GGT5, FDXR, IRF2BPL, TUBB, EME1, NFKB2, CDKN2A, CCN4, HSPG2, BNC1, RDH5, FRAT1, DTL, GAN, NT5E, CLDN10, LMOD1, ANKH, WTAP, MARF1, DRAXIN, DIAPH3, ERO1B, TLR2, GINS1, KIF11, CRLF1, RBM15, NIPSNAP3A, RASSF8, TBXA2R, DMRTA1, CDCA7, TMSB4X, RPL22L1, KCNE4, GBP3, SEMA6A, GOLM1, CYFIP2, CDHR3, NAP1L3, CUEDC1, GOLGA7B, OLFML3, KCNJ2, ZNF331, COL8A1, OLFM2, LRRTM2, UBE2D4, BAG2, NAALADL2, KCNQ5, KIAA1217, PLEKHG4, PGPEP1, ERICH3, ZNF688, FAM107B, C15orf62, DNAAF19, TMX4, COPZ2, VSTM2L, TFPI2, STRIP2, TBCE, SNX9, UCHL1, C14orf132, PITPNC1, STAT4, SH3PXD2B, SLC7A11, KIRREL3, OSBPL10, PIM1, TSPAN15, FBN1, POLQ, TPX2, ARPC5, PSAT1, YOD1, ADRA2C, CCN1, AMOT, ARHGAP6, PAPPA2, ALDH1L2, BID, OSTF1, CRLF2, FBXO32, SLC6A4, MICAL2, MME, IL17D, MAP3K5, NCAM2, GLS, TUBA1B, SGO1, THY1, ANGPT2, MARCHF4, SPP1, CX3CL1, N4BP2L1, FBLN7, PDGFC, UHRF1, SLC7A4, SLK, PLK4, BRCA1, TAGLN, RPS6KA1, ARSG, TAF7L, EPHB2, HS3ST3A1, CEP128, ACKR3, FSCN1, GEM, SH2D5, KIF18B, CHSY3, MELTF, ALPL, HOXD1, CHRNA9, TPM1, ARHGAP31, ASF1B, GRB14, RFFL, RILPL2, NET1, SCARF1, PTPRS, C1QTNF3, TSPAN9, HLA-DMA, FRRS1, HSPA1A, SMYD2, ALDH3A1, AKIP1, PRKAB2, SLC66A3, SHISA2, VGF, SYNC, AKR1C1, KIF20B, NABP1, RYR1, SIK2, INTU, PRKD1, LIMS2, PAM, CDK1, KCNF1, ATRNL1, DDIAS, HJURP, PNPLA4, PHLDB2, C2CD4B, TANC1, CCL2, ITPR1, ERBB3, COL24A1, FOS, AQP3, SLC39A14, PIGP, CD151, ANLN, SYTL2, JUN, GPD2, TMEM132A, TANK, PLCB1, ERFE, MMP13, SLC40A1, ZFP36, SLC25A22, ACSL4, IER3, IL34, LMO7, KCTD20, TMT1A, FAM20A, RAB20, OLFML2A, PIM2, KRT17, COL11A1, NOTCH1, CPT1C, INHBA, BGLAP, RELB, AHRR, MAPRE1, RNF144B, CPA4, RASD2, AGFG2, PRIM2, CLSPN, TIMM17A, CDCA5, NCAPD2, ADCY1, TNFSF9, SLC12A6, SGO2, LFNG, PHC2, KCTD12, MMP8, PLA2G4C, DAB2, MYH15, DERL3, SLC39A8, KIF23, GAR1, SNX24, EHF, COL7A1, ZNF425, C1QTNF5, SERAC1, SUCLG2, LONRF3, MREG, ELL3, CXCL16, RIMS1, JUP, SPRY1, CEP19, SHH, BMP6, CRISPLD1, FAT4, PRSS23, ARHGEF17, CACNA1C, PTP4A1, TBX2, ECE1, ARHGEF3, OAS3, EPGN, FCMR, MXRA5, KDM7A, A4GALT, CCDC80, FZD4, MEAK7, GDF15, HECA, ARHGAP42, SAMD4B, RBM47, LEF1, RPGRIP1L, PSMA1, TMEM86A, NUF2, NFASC, FJX1, KIFC1, FOXO1, PAK1, CABLES1, WNT5B, E2F8, ARL4C, FAXDC2, CRYGN, DGKH, ZNF524, HSPA6, EXO1, TICRR, GXYLT1, DKK3, SORT1, TRANK1, ADAMTS2, CAP1, PDE1C, DIRAS1, CCL8, DBNL, CGREF1, TPM4, NOTCH2NLA, IRX6, RALGDS, SRF, CEBPG, FADS1, NRARP, CRIM1, ADAMTS3, ALPK2, DHRS13, GCH1, SLC22A23, GRAP, PLS3, DKK1, TSPAN4, DUSP4, ABTB3, ETS1, EFEMP1, DUSP14, SRGN, PFN2, PSEN2, MAFB, PRELID3A, STC1, TMEM51, NR4A2, MATN2, PHF12, SEC61G, UBE2QL1, YPEL4, GALNT16, DLGAP5, FLNB, SPMIP1, CD82, EML6, GLCCI1, ERI1, TNS1, ADM, DNAJB4, NRG1, C11orf24, COL17A1, KYAT1, ABTB2, CTSL, RAB32, ZC3H12D, BRINP1, L3HYPDH, AMIGO2, CALU, OXTR, EMP1, ADAMTS1, ATAD3A, WLS, PFKFB4, MLLT3, SEMA6B, RASL12, ENTPD1, CHI3L1, IL3RA, FOSL2, CENPI, HAUS5, XAF1, CH25H, BABAM2, IL1A, ACTR3, PARM1, RGS19, SLC39A11, CDON, NRXN3, CTIF, CORO7, ENC1, DDIT3, CFH, TLCD3A, KCTD10, LRRC3, LEPR, SLC29A3, CREB3L1, PFKFB3, GLT8D2, WNT5A, TUBA1C, RGL1, SLC38A4, EYA2, ZDHHC14, BEGAIN, PMEL, TRIB2, SIGLEC15, ACTR2, HLA-DOA, TSC22D3, QPCTL, TAC1, TYMS, PRR11, IDO1, FLRT3, SLAMF8, MYL12A, ULBP1, PLA2G15, PAX6, PDCD1LG2, GPR162, NLN, IL12A, MATN3, MCM5, SLC25A43, FIGNL1, MEDAG, SPATA18, PKMYT1, FZD2, CKAP4, MFAP5, HSD11B1, SUSD6, COQ8A, LCN1, TDO2, SGK1, EXTL1, CDT1, NFIB, UBE2N, MSX2, WBP2, COMMD2, EPHA3, ACO1, H6PD, BMERB1, PLIN1, GNG2, RASAL2, TCF19, TENM4, ANXA6, CPE, CHML, FAM111B, DYNC1I1, SLC4A7, PPFIBP2, LAMB3, CYS1, CILP, RGS16, NDRG1, CALM2, MRPS6, HES4, CXCL6, RBKS, CCDC177, ZNF79, ERG, FXYD2, SLC8A1, SERPINE3, RCN1, IGDCC4, MRTFB, NINJ1, ENAH, CBS, LDB3, STX1A, NFAT5, GINS2, LAYN, NXPH3, TNFRSF18, P3H2, G0S2, ISG20, SOCS1, NYAP1, LPAR6, ACTN4, TAX1BP3, SLC38A12, LSM11, BMP8A, JAM2, TNFRSF11B, BCL2, THRB, PRICKLE1, GAL, CDC20, GINS4, SCG2, PPL, PTX3, MMP9, SAMHD1, PIK3R3, COL12A1, TGFA, PMP22, H2AC19, NXPE2, ADCY5, CEP131, SOX17, NPPC, PTGER4, DACT1, ITGB8, NEFM, GRIA1, ARF4, KRT16, THBS2, SERPINB2, ACOT9, MYLK, TRPM2, BIRC5, SPRY4, RAB3A, ABCB9, DLX1, CHPF, AKR1C3, PRKAR2B, RILP, H2BC8, ATP2B4, IGF2, TENM2, TNFAIP2, PDGFRA, DCLK1, ETNK2, TMEM158, C12orf75, CRISPLD2, CXCL12, CENPE, CNN1, NFIL3, FOXQ1, ICAM5, CCN5, KCP, S100A13, CYP24A1, RAI14, PODNL1, ADCY7, CCIN, KLHL24, DOCK9, MYL6, ADGRE2, FTH1, PMAIP1, EMX2, PDLIM7, TH, TYMP, CAV2, ADGRL2, DNAH14, ARHGEF10, HSPB6, STC2, SPAG4, HCFC1R1, CHRM3, BMPR1B, EMB, NDRG4, RAB3D, IL33, CXCR4, TPST2, MIDEAS, ERN1, PLEK, CHST15, GRAMD2B, AURKB, KLF9, RAD54B, DAPK3, DZIP1, PRRT3, TK1, VIM, DNER, CAVIN1, GALNT15, INSRR, FOXM1, PDLIM5, SNED1, TLR4, MBNL1, SFRP4, ANTXR1, TP53I11, GLDC, RAD51, DDIT4, NDE1, BIRC3, TMEM87A, MICALL1, B4GALT2, SQOR, SACS, TMEM255B, MLXIPL, EPHB6, CD14, GLIS1, ATP2A3, MAP2K6, KIF14, MARCKS, SH2B3, NREP, SLC12A7, SLC7A7, SYPL2, NFKBIE, CCN2, SYNM, TP53INP1, HGF, BMP8B, EHBP1, SEMA3C, ASNS, IL4R, ADGRB1, SLCO4A1, CDH6, NPTX1, CALD1, ZNF219, WWC3, AARS1, FOSB, S100A14, FRMD5, PRUNE2, SH2B2, CTNNAL1, KYNU, UBE2E2, C1QTNF6, SH3BP1, SLC5A3, KLF5, CNIH3, TMEM38B, MAP4, CSPG4, DGAT2, GPR68, HPCAL1, ASPM, ZNF227, FLRT2, IL18R1, TCTA, NDC80, GRB10, RPS6KA2, LPAR5, YPEL1, RDH10, DOCK7, RASSF10, CMTM3, ACTB, SLC25A12, CXCL1, RASSF1, RAC3, ZBTB47, ID2, PTGS2, S1PR3, EGLN3, SUV39H2, CAMK2D, SERPINB9, COL5A1, KRT79, SERTAD1, RASD1, GALNT9, COLGALT2, SHANK3, SPRED1, PLOD2, LBP, ORC6, AS3MT, MNAT1, RASL11B, DENND2A, ICAM1, AKAP5, SLC2A12, MN1, CCDC92, FAM219A, CYP2S1, GALNT18, TNF, PIP4K2A, EGR3, ANKRD13A, C3orf80, TGIF1, TIMP1, CFAP58, COL5A3, SELPLG, ARHGAP11A, SPRY2, ENDOD1, MAGEL2, TRIM62, MXRA8, BATF2, MAOB, F2R, EEIG1, ACER2, BCL2A1, SPOUT1, GAS6, B4GALNT3, CENPF, KLHL15, ZC3H6, STX7, FLI1, RDH8, PBK, APOD, MTERF4, SERF1A, GPER1, GTSE1, SOX5, AHR, HSPA4L, ZMAT3, PSMD1, NQO1, CAP2, PPP1R12A, CSGALNACT1, RMND5A, LRRFIP1, IL16, PCOLCE2, NACAD, PTPRE, AMDHD1, SLC16A6, KLF2, HEYL, F2RL2, PRKAR1A, VEGFC, CSMD2, NEK10, SYT7, H2BC11, JCHAIN, NTNG1, AJUBA, CXCL5, GALNT10, KNL1, TSPAN7, MYL9, CHD1L, C2CD4A, SASH1, PCLO, SMIM32, PLA2R1, FBLN1, STN1, SYT17, PPP1R14B, RAP1B, PCDHGB6, TRNP1, VGLL3, KIF26B, WDFY1, FRG2, ATP10A, TTK, THBD, PDK4, ME3, RND1, SEPTIN4, H1-2, CEBPA, NEDD9, P4HA1, ABCA8, RELL1, JAK3, SLC4A11, LPP, CNN3, CBX4, RNF112, SPTBN4, AHNAK, PSORS1C1, TSPAN18, SAT2, CENPH, ECM2, MYO1F, ZNF185, NUSAP1, PTGDR, NEXN, FZD8, ZWINT, MGAM, MTSS1, WWC2, IKZF2, LATS2, SCARF2, SMYD3, MEGF6, AIM2, KCTD16, RADIL, CYP19A1, MEF2C, GCNT2, PRPS1, PSMD14, C3AR1, IL10, ITGB1, PROSER2, BAHCC1, SLC16A2, CHGB, CMKLR1, DSP, LDLRAD4, RORB, PGM3, NKD1, SMOX, LDB2, TUBA1A, ADAM22, FLNC, IRAK2, XPOT, TLN2, H3C14, TMA16, SELENOP, HHAT, ST3GAL6, IKZF4, PLPP1, PPARGC1A, SGMS2, BMP4, IQGAP3, IKBKE, CTPS1, ADAMTS12, SPEG, IL21R, ALDH3A2, CAV1, NPTX2, CHST6, TUBB3, PDGFD, ZNF367, CDKN1A, PFN1, AQP9, FOXD1, NTSR1, STK38L, RARS1, ING1, IL6R, GDF6, STK32B, PHGDH, ENO1, LPXN, ANXA2, HEG1, UTRN, CROCC2, CORO1C, POGLUT2, CDCA7L, IL11, TSC22D1, KDELR3, BDNF, ARL1, CEP55, RTN4, FGFR2, VLDLR, POU2F2, LACC1, MAN1C1, CHAF1B, AMOTL2, DUSP2, GAS1, FADS2, RUNX1T1, EIF5, CHST7, VCL, ABCA5, ADAMTS5, GDAP2, CD248, LGR4, RALA, CHN1, GUK1, LOXL4, RAPH1, GFAP, TM7SF2, DLX3, SAMD4A, MAGOHB, GNB4, TSPAN2, TUBB4B, NEK7, IL24, MTHFD2, CYP1B1, DBNDD1, SLC6A6, ZDHHC11B, ST3GAL5, TTLL7, BEX1, ROR1, RHBDF1, FAM20C, HOXA9, IGSF1, AOX1, KLRC3, GBP1, LNX1, PRSS35, SH3KBP1, NOG, CITED4, PLCE1, EPB41L4B, PLA2G4A, ANKRD1, DLK1, BDKRB2, SKA3, BSN, ARRDC2, ERCC2, IL1RN, SLCO1C1, ABLIM3, ACOX2, EGR4, CNTNAP2, CCNA2, CSRP1, ILK, FHL1, ZCCHC2, SULF1, PPP1R13L, GDF5, STEAP1B, CYP1A1, RAD54L, PPT2, CD24, PPIC, CTF1, ISYNA1, GADD45G, PPM1D, ZFP36L2, TXLNB, COL13A1, SVIL, CNTNAP3C, NPR3, RNF113A, EGFR, PDE2A, FGF1, INSR, LMO2, IL17RC, ITGA6, PCSK5, MUC5AC, PVR, RGS2, RGS4, CDC25A, ETNK1, CCDC69, CYTIP, ZNF93, FGF5, SARDH, TAFA5, ACSS2, ZYX, ATF5, HELLS, RECK, GADD45B, FLVCR2, PIM3, ZNF853, LMO4, S1PR1, SGCE, PRL, VCAM1, GRK5, SLC38A1, SOD2, DSG2, ZFHX2, TIPARP, NMB, STOX2, RCAN2, SPON1, AQP1, LHFPL6, ORAI3, TNFRSF12A, GNG4, NXN, PELI1, LCTL, PPP1R14C, SYNGR1, CIT, SLC1A5, IRS2, NHSL1, TSPAN13, YWHAH, OSBP2, DOP1B, HBA1, YARS1, GAB1, PCSK1, STXBP6, PAQR5, ADAMTS9, IL1B, AKR1B1, EFNA1, PCLAF, CLGN, POLR1G, TSKU, HMGA1, MYBPH, ATP1B1, MFSD6, ST8SIA5, TTN, RNF24, FLNA, RAB6B, XRCC2, MET, TOR4A, BAMBI, ANXA1, CDC42EP1, DYSF, CST2, ZDHHC23, LIMA1, GPR88, PRG4, ADSS2, TMT1B, DLC1, PCNA, NUBPL, PPP3CA, ADAT2, H2BC5, TNFRSF10B, BUB1, PEAR1, LMBR1, EHD4, TWIST1, POLH, EIF4EBP3, BEND6, COL1A1, FAM124A, CPD, PAPSS2, COL5A2, CTSS, RPS6KA5, ZNF669, DYRK1B, HAS2, ARHGAP24, STIL, UNC5C, CD44, INO80C, WNT11, MARS1, KCNC4, TMEM132B, CALHM5, SHROOM3, BAALC, WWC1, PRC1, ARL4A, TREM2, DMD, VASP, CFL2, KRTAP1-1, DNAJC6, ARHGAP19, EHD2, MKI67, DPYSL3, NMNAT2, MMP24, ZBTB46, ZCCHC12, LMNB1, BMP2, HRH2, ABCA1, LOC102723996, FHL2, PRXL2A, HK2, CPEB1, LGR6, CMBL, AKAP19, CENPP, RRAS2, ELFN1, MGP, ST6GAL1, MT1X, CHST11, FUCA1, HSPB8, IRF1, ALCAM, LONRF2, SLC7A1, SLC1A4, TUBB2A, BOC, MYO1E, PDGFRL, PPARG, BCL2L11, HAS3, LRP1B, F3, CHRNE, KLF6, ERCC6L, FBLN5, FSTL1, TSPAN11, ZMYND8, PTGS1, TEK, PPP2R2C, ADAP2, KRTAP2-3, ADM2, TOX2, TINAGL1, FAM43B, PLN, TSC22D2, ZFHX3, STARD5, DTX4, COG5, HRH1, FCGBP, HOXB2, PTN, BDKRB1, CHSY1, MSRB3, SOCS6, PLPP4, MEGF10, CASP4, GAS7, IFI30, ERRFI1, FAM117B, PDE5A, CXCL8, EHD1, LRRC25, GJB2, SLC12A8, NALF1, ITGA1, NKX3-1, CRELD1, DIPK1A, FOXJ1, PODN, CDKN2B, TRAIP, CLTCL1, KIAA1549L, ROS1, PAWR, SORBS3, CMKLR2, PARD3B, DCBLD1, ABCA3, LIPK, DUSP1, SPATA13, MGAT5B, TMEM106C, LYPD6B, CSGALNACT2, GLIPR2, PID1, LIPG, C3, C1orf21, ETV4, CREB5, DDAH1, CSKMT, RIN3, IDH2, EIF4EBP1, ENPP2, RACGAP1, MCM10, SEMA4B, DISC1, HTRA3, NDP, MINAR1, TFAP2A, IL4I1, MYH9, ACTG1, OSM, G6PD, CAND2, NOTCH3, SPRED2, APOL3, PPM1E, SERPINE2, FZD5, CNTNAP3, CLCA2, BCL3, FSTL3, CCL3, STOML1, GPNMB, PUS7L, IARS1, ZFP36L1, SLC6A15, PGF, SERPIND1, HSPA2, BCL11B, HEY1, S100A10, CD9, IL33R, POLA2, UBE2C, LAMA1, HIC1, TOP1MT, MAF, ACAN, HTR7, IRAG1, HES1, E2F2, ISM1, CDR2, TCN2, MYORG, LSAMP, MELK, STAMBPL1, LOXL3, RAB38, CCNE2, GOPC, LEFTY2, AXIN2, FMN2, SLC17A7, ORC1, CCNYL1, CIMAP1B, MAP3K14, DCBLD2, HS3ST3B1, TUBB2B, BCAT1, EIF5A2, CD55, CDC45, FHOD3, ARPC2, ZMYND15, ABAT, MERTK, TEX9, FBXW7, ITPRIP, AREG, RAD51AP1, GPR84, CDK5RAP2, SSPN, MYOM1, CCKAR, TMPO, MGLL, BRINP2, DEPTOR, UCP2, VGLL4, GNG11, TPCN1, FAS, HTR2B, STON2, PTGES, MAP7D3, ERMN, SMCO4, HSPH1, IL19, MFAP2, LRRC4, UPP1, SERPINH1, FMO3, SEC23A, MRAP2, JAZF1, ABL2, KRTAP3-2, ATXN1, SAV1, TRIM47, MTURN, PALM, TMCO4, IGFBPL1, EVI2B, KSR1, STRA6, KLF10, PTPRF, GXYLT2, VCAN, RHOBTB1, PTGIS, HOXA10, FGF10, VMO1, CD59, SHCBP1, PLIN4, KRT80, GCNT1, IFIT3, WASL, PDP2, PGRMC1, ARL10, TNFAIP3, NIBAN2, SERPINI1, SRSF1, NID2, KCNK3, EHD3, SRM, EMID1, MACC1, FAM229B, LRP8, RUBCNL, TIGAR, ZC3H12C, ANOS1, ESCO2, KCNJ12, NRROS, CDC42EP3, PARPBP, CDC42EP4, SNX18, PALLD, CGNL1, NOM1, ST6GALNAC4, FAM110B, HDAC4, MBOAT2, VHL, ABCA12, SIK3, SCRN1, EMP2, C2CD2, NAMPT, WIPI1, LOC102723475, SYT12, RPS6KA4, EEA1, UACA, PPA1, COTL1, TIPE3, PDE10A, BMF, ITGA4, NINJ2, KLHL4, UBE2E3, GPX3, ESM1, MYBL2, MKLN1, IMPA2, KY, KRTAP1-5, SPDL1, H2BC12, NTN1, ST6GAL2, SERPINE1, TRIM6, TXNRD1, JUND, GPAT3, TRIP13, TXNIP, KRT19, MYADM, ARHGAP1, CYTL1, CDKN1C, RALGPS2, SQSTM1, CDH23, PECAM1, G2E3, SESN3, LIMK2, CCNB1, FUBP1, IGFBP1, LMNTD2, SNTA1, RBM3, GLIPR1, SEMA5A, NBL1, TPPP, SOBP, NUTF2, TCP11L2, IL11RA, PLD1, KIF2C, C1QTNF1, MPG, TGFB1I1, SESN1, METRNL, DUSP5, MAP1B, DAAM2, DAGLA, JPT1, PSMC3IP, DST, SNAI1, EPHA4, HOXA11, CDCP1, ANKRD22, COL26A1, BHLHE40, XYLT1, LIF, ANK3, STAC, TRAF5, POLE2, BTG2, DLX2, CADM4, DNAJB9, TRPS1, NCOA7, CD274
